Paper: PMC12527174
Gene lists read by software from the paper's tables and supplementary files (Rummagene). Names were converted to human gene symbols, whatever the organism studied; row order is not kept.

Column: pcbi.1013534.s015.xlsx-S1_Table-S1_Table_Potential_ClinVar_pathogenic_variants_amenable_for_U1_therapy; pcbi.1013534.s023.xlsx-S9_Table-Unnamed_1
Genes (499): ABCB11, ABCC8, ABCD1, ABCG8, ABHD16A, ACADSB, ACADVL, ACVRL1, ADA, ADAMTS13, AGK, AGL, AGXT, AHI1, AIPL1, AK2, ALDH5A1, ALDH7A1, ALG1, ALG6, ALG8, ALMS1, ALOX12B, ANO5, AP1S2, AP5Z1, APC, APOC2, APRT, AR, ARHGEF18, ARMC9, ASAH1, ASPM, ASS1, ATM, ATP13A2, ATP1A3, ATP6AP2, ATP7A, ATP7B, ATP8B1, ATRX, B3GLCT, BAP1, BBIP1, BBS1, BBS5, BLNK, BLVRA, BMPER, BMPR2, BRCA1, BRCA2, BRIP1, BSCL2, BTD, BTK, C2CD3, CACNA1C, CACNA1E, CACNA1S, CAMK2B, CAPN1, CAPN3, CARD14, CASK, CASQ2, CAST, CAT, CD3D, CD40LG, CDAN1, CDH23, CDKL5, CDKN1B, CEL, CEP290, CEP78, CEP85L, CFAP300, CFH, CFTR, CHCHD2, CHD2, CHD7, CHEK2, CIT, CLCN1, CLCN4, CLCNKA, CLCNKB, CLN3, CLN6, CLPB, CLPP, CLTC, CNGB3, CNKSR2, CNTNAP2, COG1, COG7, COL11A1, COL17A1, COL18A1, COL1A1, COL1A2, COL2A1, COL3A1, COL4A3, COL5A1, COL5A2, COL6A1, COL6A2, COL6A3, COL7A1, COL9A2, COL9A3, COLQ, COMP, COQ8B, COX20, CPOX, CPS1, CPT2, CRB1, CREBBP, CRLF1, CRYM, CSF1R, CSTA, CTLA4, CTNS, CTSA, CTSF, CTU2, CUL3, CYBB, CYP11B1, CYP17A1, CYP27A1, CYP4F22, DCAF17, DDC, DDHD2, DEAF1, DEPDC5, DES, DIAPH1, DLG3, DMD, DNAH5, DNAH9, DNAJB6, DNAJC21, DNAJC6, DPAGT1, DSC2, DTNA, DYNC2H1, DYNC2LI1, DYSF, ECEL1, EDA, EDN1, EFNB1, EIF2AK2, EIF2B5, ELANE, ELN, ELP1, ENG, EP300, ERCC5, ETFDH, ETHE1, EVC, EXT1, EYA1, F11, F8, F9, FAM20C, FANCA, FANCB, FANCC, FANCG, FANCI, FAS, FBN1, FBN2, FECH, FERMT1, FGFR3, FGG, FIG4, FLCN, FLVCR1, FOXP3, FRAS1, FRMD7, FUCA1, FUT8, G6PC1, GAA, GARS1, GBA1, GBE1, GCDH, GDAP1, GFM2, GH1, GLA, GLDC, GLI3, GLRA1, GNB2, GNB5, GNE, GNPAT, GNPTAB, GNPTG, GORAB, GPHN, GPX4, GRIN2B, GRN, GSDME, GSS, GUCA1A, GUCY2D, HBA1, HBB, HBD, HDAC8, HEXA, HEXB, HGSNAT, HINT1, HLCS, HMBS, HNF1B, HOGA1, HPRT1, HPS1, HPS5, HSD17B3, HSPB1, HSPG2, IDUA, IFT140, IFT172, IFT54, IGF2, IKBKG, IL6ST, IMPG1, IMPG2, IPO8, ITGA2B, ITPR1, JAG1, KASH5, KAT6A, KCNH2, KCNQ1, KCNQ2, KDM6A, KMT2B, KMT2D, KRT10, KRT17, L1CAM, LAGE3, LAMA2, LAMP2, LDLR, LGI4, LMNA, LSS, LTBP3, MAN2B1, MAPT, MARS1, MAST1, MCCC1, MCFD2, MCM10, MCOLN1, MECP2, MEIS2, MEN1, MLC1, MLH1, MMAB, MPI, MPL, MPV17, MRE11, MSH2, MSTN, MTHFR, MTM1, MTR, MTTP, MUTYH, MYBPC3, MYH7, MYLK, MYO7A, NADK2, NDUFA11, NDUFA2, NDUFA9, NDUFAF5, NDUFS3, NDUFS4, NDUFV1, NEB, NEK10, NF1, NFIB, NFKB1, NFU1, NGLY1, NIPA1, NIPAL4, NIPBL, NMNAT1, NNT, NPHP3, NPHS1, NPPA, NTRK1, NUP160, OAT, OCA2, OCLN, OPA1, ORC6, OSTM1, OTC, OTOGL, OXCT1, PAFAH1B1, PAH, PAK3, PALB2, PAX6, PCCA, PCCB, PCSK1, PCSK9, PDCD10, PDE2A, PDE6A, PDHB, PEX1, PGK1, PGM3, PHEX, PHF8, PHGDH, PHKG2, PISD, PITX2, PKD1, PKHD1, PLOD1, PLP1, PNKP, POLE, POLG, POLR3A, POMT2, PORCN, PROC, PROM1, PROS1, PRPF31, PRPH2, PRRT2, PSEN1, PTCH1, PTEN, PTH1R, RAB27A, RASGRP1, RDH12, REC114, REEP1, RELN, RNF170, ROGDI, RP2, RPE65, RPGR, RPGRIP1, RPL5, RPS24, RPS26, RPS6KA3, RSPH1, RUNX1, RUNX2, RYR1, SACS, SAG, SATB2, SCN1A, SCN5A, SDHB, SH2D1A, SHANK2, SIGMAR1, SLC12A1, SLC12A3, SLC13A3, SLC25A13, SLC25A20, SLC25A38, SLC26A4, SLC35A2, SLC35D1, SLC44A4, SLC6A5, SMARCAD1, SMCHD1, SMG9, SMN1, SMS, SOD1, SPAST, SPG11, SPG7, SPINK5, SPTA1, SPTAN1, SPTBN4, ST3GAL5, STAC3, STAG1, STAG3, STAMBP, STAT2, STIL, STXBP1, TANGO2, TARS2, TBCK, TCF12, TCF4, TECRL, TEX14, TFAP2B, TG, TGM1, TMC1, TMEM231, TMEM237, TMEM67, TMEM94, TNNI3, TNRC6B, TP53, TPK1, TRAPPC11, TRAPPC2, TRAPPC4, TRPM6, TRPV4, TRPV6, TSC2, TSHB, TSHR, TSPAN12, TTC12, TTC21A, TTR, TXNL4A, UBE2T, UBR1, UNC45B, USH1C, USH2A, VHL, VMA21, VPS33B, VPS53, VRK1, WAS, WDR35, WDR45, WNT1, XK, ZC4H2, ZDHHC9, ZEB2, ZIC3

Column: pcbi.1013534.s020.xlsx-S6_Table-S6_Table_Average_PSI_of_exons_expressed_in_human_retina_whose_5_-SS_was_found_in_the_targetome_of_U1-36_with_perfect_complementarity
Genes (135): ABCG2, ACTA2, ADAM28, ADAMTS16, ADAMTS17, ADAMTSL1, ADGRV1, AKAP9, ARHGAP5, ARL6IP6, AZIN1, CA3, CALCR, CC2D2A, CCNJ, CD109, CDC27, CDK2, CENPH, CHD1, CHN2, COBLL1, COL4A5, COQ3, CPNE3, CPNE8, CSMD3, DAAM1, DENND5A, DNAJC13, DNASE1L3, DOCK3, DROSHA, DUT, DZANK1, EED, EFCAB6, EML4, EPRS1, EXOC4, FAM120C, FBXL13, FNBP4, GINM1, GMCL1, GPD1, GPHN, GRAP2, GRB2, HEG1, HLA-A, HLA-G, HPSE, IDH1, INPP4B, INVS, IQCE, ITIH3, ITPR2, IVNS1ABP, KCNT2, KLHL7, KPNA3, LARS1, LIN54, LYST, MAEL, MAP1A, MBOAT2, MECOM, MED1, MED14, METTL2A, METTL2B, MICU3, MOSPD2, MUC16, MYO5C, MYOM1, MYOM2, NAA35, NAB1, NAPG, NCKAP1, NFIA, NLRC4, NOX1, NRP1, NSUN6, NUB1, OTUD4, PARP8, PDE3B, PHF20, POLR1A, PPHLN1, PPP1R21, PTBP2, PTPN11, RBM27, RICTOR, RNF175, RPA2, RPL4, RSPH4A, RUBCNL, SEC61A2, SENP6, SLC49A4, SMNDC1, SOS2, SPAG9, SPARCL1, SPTLC1, SRGAP2, SSR3, STXBP1, STXBP4, STXBP5, SYNE1, SYT1, TAF2, TMEM87A, TMX1, TPR, TXK, USP9X, VPS35L, VPS41, WDR11, WDR26, WDR36, XPOT, ZC2HC1A, ZDHHC5

Column: pcbi.1013534.s020.xlsx-S6_Table-Unnamed_1
Genes (136): ABCG2, ACTA2, ADAM28, ADAMTS16, ADAMTS17, ADAMTSL1, ADGRV1, AKAP9, ARHGAP5, ARL6IP6, AZIN1, CA3, CALCR, CC2D2A, CCNJ, CD109, CDC27, CDK2, CENPH, CHD1, CHN2, COBLL1, COL4A5, COQ3, CPNE3, CPNE8, CSMD3, DAAM1, DENND5A, DNAJC13, DNASE1L3, DOCK3, DROSHA, DUT, DZANK1, EED, EFCAB6, EML4, EPRS1, EXOC4, FAM120C, FBXL13, FNBP4, GINM1, GMCL1, GPD1, GPHN, GRAP2, GRB2, HEG1, HFE, HLA-A, HLA-G, HPSE, IDH1, INPP4B, INVS, IQCE, ITIH3, ITPR2, IVNS1ABP, KCNT2, KLHL7, KPNA3, LARS1, LIN54, LYST, MAEL, MAP1A, MBOAT2, MECOM, MED1, MED14, METTL2A, METTL2B, MICU3, MOSPD2, MUC16, MYO5C, MYOM1, MYOM2, NAA35, NAB1, NAPG, NCKAP1, NFIA, NLRC4, NOX1, NRP1, NSUN6, NUB1, OTUD4, PARP8, PDE3B, PHF20, POLR1A, PPHLN1, PPP1R21, PTBP2, PTPN11, RBM27, RICTOR, RNF175, RPA2, RPL4, RSPH4A, RUBCNL, SEC61A2, SENP6, SLC49A4, SMNDC1, SOS2, SPAG9, SPARCL1, SPTLC1, SRGAP2, SSR3, STXBP1, STXBP4, STXBP5, SYNE1, SYT1, TAF2, TMEM87A, TMX1, TPR, TXK, USP9X, VPS35L, VPS41, WDR11, WDR26, WDR36, XPOT, ZC2HC1A, ZDHHC5
